Source: Rummagene, which extracts columns of genes from supplementary tables. Genes are given as human symbols even where the study used another organism, and not in the table's order.

Genes (115): ADAM15 ADGRB3 AKT1S1 ANXA10 ASGR1 BST2 CCL13 CCL19 CCL2 CCL20 CCL23 CCL25 CCL27 CCL28 CCL4 CCL7 CCL8 CD244 CD274 CD302 CD33 CD40 CD5 CD6 CD63 CDCP1 CDH15 CDH17 CERT1 CLSTN1 CRADD CRIP2 CST5 CX3CL1 CXCL1 CXCL10 CXCL11 CXCL5 CXCL6 CXCL9 DEFB4A DNER DPEP1 DPEP2 DSG3 EIF4B EIF4EBP1 EREG FCAR FGF19 FGFR2 FKBP5 FUT8 GDNF GGT5 GPNMB HGF HMOX2 IFI30 IL10 IL10RA IL10RB IL12B IL15 IL17A IL17C IL18 IL32 IL3RA IL6 IL7 ISLR2 KIFBP KIR2DL3 KIRREL2 KITLG KLB LEPR LIFR LTBP3 MAD1L1 MMP10 NAA10 NEFL NGF NPM1 NTF3 OSM PHOSPHO1 PLA2G10 PMVK PPP3R1 PSG1 PSME1 PTPN1 PTS RBKS S100A12 SFRP1 SIRT2 SLAMF1 SMOC1 SNCG SRP14 STAMBP SULT1A1 TBCB TNFRSF11B TNFRSF9 TNFSF10 TNFSF11 TNFSF12 TNFSF14 VSTM1 WWP2
Column: DMRR-40-e70009-s001.docx-0-Supplementary_Table_1_List_of_135_protein_biomarkers_included_in_the_study

Paper: PMC11601145
